Source: Rummagene, which extracts columns of genes from supplementary tables. Genes are given as human symbols even where the study used another organism, and not in the table's order.

Genes (126): FABP3 TAC1 DIO1 MEF2A SLC8A1 TH HDAC4 PRKCE CCND1 KLF4 UTRN GATA4 SOX6 CDK4 PIM1 PPP1R10 VEGFA PIK3CA KCNH2 CAND1 MT-ND1 LARP4 SOX9 MSN UBA2 TMSB4X HAND2 CNN3 BCL2L1 PGM2 TAGLN2 SPRED1 BCL2 CCND2 BDNF ASPH SFRP1 PTMA PAX3 KIF2A IGF1 SNX30 CDC42 ZEB1 FSCN1 MPL HCN2 KRT7 GPD2 ETS1 FSTL1 FRS2 SERP1 PRDX3 EGFL7 ACTL6A SMARCB1 ANXA2 IGF1R UCP2 API5 IRF1 VKORC1 NR1H3 NETO2 COL1A1 VAMP2 MCL1 NOTCH3 KCNJ2 CALM3 NRP1 MET HSPD1 RGS3 CASP9 TWF2 KRAS FTL PPP2R5A FASN GJA1 ATP6V1B2 TKT TWF1 POGK EDN1 IL11 CACNA1C ADAR CALM2 SRSF9 STC2 G6PD KCNE1 HCN4 MT-CO1 MMP14 GATA6 LASP1 YWHAZ PDLIM5 NAIP PIK3R2 AGO1 MYOCD EGFR XPO6 SNAI2 PRDM16 FN1 GSTP1 FOXP1 ARPC5 HSPA4 FZD7 SGMS2 RFFL SP1 SRXN1 KCNQ1 CEBPA PGD ESR1 PNP SRF
Column: Table_3.docx-0-1

Paper: PMC12632807
